Gene lists read by software from the paper's tables and supplementary files (Rummagene). Names were converted to human gene symbols, whatever the organism studied; row order is not kept.

Genes (255): ABLIM1, ACKR3, ADAMTS1, ADARB1, ADGRF5, ADH1B, AGT, AHNAK, AHSP, AIF1, ALOX5, AMMECR1, ANKRD29, ANTXR1, APOD, APOO, AQP7, ARHGAP42, ARHGEF39, ATF3, ATOSB, BAG3, BHLHE40, BLOC1S1, BMP3, CALCRL, CCL18, CCL2, CCL8, CCN1, CCNE1, CD300LF, CDA, CDC25C, CDC7, CDCA8, CDH11, CDH5, CDKN1A, CDKN3, CDON, CENPW, CEP85, CHIT1, CIT, CKAP2L, CLDN11, CLMP, COA6, COLEC12, COX8A, CRYAB, CSNK1E, CSRNP1, DAB2IP, DDIT4, DHRS13, DHRS9, DLL1, DLL4, DLX5, DUSP5, E2F8, EGR1, EGR2, EGR3, EMCN, EMP1, EMP2, EPAS1, EPB41L4B, EPCAM, EPHA2, EPS8, ERRFI1, EYA1, FAM107A, FAM178B, FAM20C, FBLN1, FBXO32, FGD5, FZD8, GABRB2, GADD45B, GFI1B, GLDN, GLT8D2, GMPR, GP1BA, GP5, GPRC5B, GTSE1, GYPB, GYPE, HBEGF, HECW2, HES1, HEY2, HMOX1, ID1, ID3, IER2, IGFBP5, IL6, INTS7, ITGA2B, ITGA8, JAM2, JAM3, KCNH2, KCTD10, KLF10, KLF2, KLF4, KLF9, KNSTRN, KNTC1, LAMA3, LCN2, LDB2, LDLR, LGI4, LIMCH1, LMNA, LMO7, LPCAT3, LRP4, LRRC32, LTA4H, MAB21L2, MCAM, MFHAS1, MMP16, MPHOSPH9, MT1E, MT1M, MYL4, MYO1C, NCAM1, NDNF, NDRG2, NDUFA2, NECTIN1, NFIB, NGLY1, NLRP12, NOSTRIN, NPRL3, NPY1R, NR4A1, NR4A3, NT5E, OLR1, ORC6, PALD1, PALMD, PARVA, PCDH12, PDGFRA, PDGFRB, PEA15, PHLDB1, PLAT, PLCB4, PLEKHA6, PLIN1, PLK4, PLN, PODXL, POLR1H, PRG3, PRKCQ, PTGIS, PTPN13, PTPN14, PTPRD, PTPRG, PTPRS, PTTG1, QPCT, RANBP3L, RASD1, RASGEF1B, RBFOX2, RBP7, RELT, RERG, RFTN2, RHOJ, RNF167, RUMY4, S100A12, S100A13, S1PR1, SACK1D, SATB2, SCIN, SEMA6A, SERPINE1, SERTAD1, SFRP4, SGCE, SHANK3, SKIL, SLC25A25, SLC27A2, SLC31A1, SLC44A5, SLC7A1, SLCO4C1, SMAD7, SNRPA, SORBS2, SPAG5, SPARCL1, SPRY1, SPTA1, SRGAP3, STC1, SYT12, TAGLN, TAMALIN, TBX2, TCN2, TEAD2, TFPI2, TIMD4, TIMP3, TINAGL1, TIPARP, TJP1, TM4SF1, TNC, TNFRSF10D, TNFSF18, TP63, TREML2, TSC22D1, TSC22D3, TSPAN11, TXNIP, UACA, UBE2C, UNC5B, USP17L17, UST, VIPR1, VIT, WASF3, WIF1, WWTR1, ZBTB16, ZFHX4, ZHX3
Column: 41598_2025_96726_MOESM2_ESM.xlsx-Supplementary_Table_S6-Unnamed_1

Genes (2031): A2M, AAMDC, AASS, ABCA13, ABCA4, ABCA6, ABCA7, ABCA8, ABCB10, ABCB11, ABCB6, ABCG1, ABHD6, ABLIM3, ACACB, ACKR1, ACOT8, ACP3, ACSL6, ACSS3, ACTA2, ACVR2A, ACVRL1, ADA2, ADAM8, ADAMTS12, ADAMTS18, ADAMTS5, ADAMTS9, ADAMTSL1, ADAMTSL3, ADCY5, ADD2, ADGRA2, ADGRB3, ADGRE1, ADGRE3, ADGRG1, ADGRG3, ADGRL2, ADGRL3, ADGRL4, ADIPOQ, ADIPOR1, ADRM1, AEBP2, AFAP1L2, AFDN, AFF2, AGAP2, AGMO, AGPAT1, AGTPBP1, AGTR1, AGTRAP, AHNAK2, AK5, AKAP11, AKAP12, AKAP6, AKR1C2, AKT3, ALAD, ALAS1, ALAS2, ALDH1A2, ALDH1L1, ALDH3B1, ALG3, ALOX12, ALOX15, ALOX5AP, AMD1, AMOT, AMOTL1, AMPD3, ANAPC15, ANGPT2, ANK1, ANK2, ANK3, ANKRD13A, ANKRD22, ANKRD40, ANKRD42, ANKRD9, ANLN, ANO1, ANO5, ANXA3, AOAH, AOC3, AP2A1, APAF1, APBB2, APBB3, APEH, APEX1, APMAP, APOBEC3B, APOBEC3C, APOBEC3D, APOBEC3F, APOBEC3G, APOBR, APP, AQP1, AQP9, AR, ARAP3, AREL1, ARG1, ARHGAP11B, ARHGAP29, ARHGAP30, ARHGAP31, ARHGAP44, ARHGAP5, ARHGAP9, ARHGDIB, ARHGEF17, ARHGEF26, ARHGEF28, ARID5B, ARL11, ARL15, ARL6, ARL6IP6, ARPC1B, ARPC2, ARPC4, ARPC4-TTLL3, ARRB2, ARRDC4, ARSG, ART4, AS3MT, ASAP3, ASCC2, ASF1A, ASGR2, ASPH, ASPM, ASS1, ATAD2, ATG4D, ATG9A, ATP10D, ATP1A2, ATP1B2, ATP23, ATP2A3, ATP5F1D, ATP5MF, ATP6V0A2, ATP6V0B, ATP6V0C, ATP6V0D1, ATP6V0E1, ATP8A1, ATP8B1, ATP8B4, ATP9A, AUNIP, AURKA, AURKB, AVPR1A, AXL, AZIN2, AZU1, B3GALT1, B3GNT8, B4GALT5, B4GAT1, BAIAP2L1, BAMBI, BASP1, BBOF1, BBX, BCAM, BCAR1, BCKDK, BCL11A, BCL2L1, BCL2L15, BCL6B, BCORL1, BDH1, BEND7, BEX1, BGN, BHMT2, BICD2, BID, BIN2, BIRC5, BLID, BLM, BLVRB, BMP1, BMP2, BMP4, BMP5, BMP6, BMP8A, BMP8B, BMPR1A, BNIP3L, BOC, BORA, BPGM, BPI, BRCA1, BRCA2, BRI3BP, BRIP1, BSG, BST1, BTBD3, BTK, BTNL9, BUB1, BUB1B, C1QB, C1QTNF1, C3AR1, C5AR1, CA1, CA13, CA2, CA5B, CACHD1, CACNA2D1, CADM1, CADM2, CADM3, CADPS2, CALD1, CALHM2, CALHM5, CALM3, CALY, CAMP, CAMSAP2, CAP2, CAPG, CAPN1, CAPN2, CAPN3, CASQ2, CAT, CATSPERT, CAV1, CAV2, CAVIN1, CAVIN2, CAVIN4, CBLB, CC2D2A, CCDC102B, CCDC125, CCDC3, CCDC30, CCDC38, CCDC68, CCDC73, CCDC85C, CCDC90B, CCL5, CCN2, CCNA2, CCNB1, CCNB2, CCND1, CCND3, CCNDBP1, CCNE2, CCNF, CCNJ, CCR1, CCR2, CCSER1, CCT8, CD101, CD109, CD151, CD177, CD180, CD200, CD200R1, CD22, CD24, CD244, CD27, CD300A, CD300LG, CD33, CD34, CD37, CD38, CD3D, CD3G, CD48, CD52, CD53, CD5L, CD79A, CD82, CD84, CD8A, CD9, CD93, CD96, CDC20, CDC25A, CDC42BPA, CDC42BPB, CDC45, CDC6, CDCA2, CDCA3, CDCA5, CDCA7L, CDH1, CDH13, CDH15, CDH23, CDH6, CDK1, CDK15, CDK2, CDK6, CEACAM1, CEACAM3, CEACAM4, CEACAM5, CEACAM6, CEACAM8, CEBPE, CENPA, CENPE, CENPF, CENPH, CENPI, CENPM, CENPN, CENPO, CENPQ, CENPU, CEP112, CEP152, CEP55, CEP68, CFH, CFL1, CHAC2, CHAD, CHAF1B, CHEK1, CHEK2, CHI3L1, CHIC2, CHID1, CHP1, CHPT1, CHRM3, CHST3, CIDEA, CIDEB, CIDEC, CIP2A, CKAP2, CKS2, CLC, CLDN5, CLEC12A, CLEC14A, CLEC16A, CLEC1A, CLEC3B, CLEC4D, CLEC4E, CLEC5A, CLGN, CLIC4, CLIC5, CLINT1, CLN6, CLOCK, CLPP, CLSPN, CLTCL1, CLU, CMA1, CMPK2, CMTM5, CMTM7, CMYA5, CNKSR3, CNN2, CNN3, CNPPD1, CNTNAP3, CNTNAP3B, COL11A2, COL12A1, COL13A1, COL15A1, COL1A1, COL1A2, COL25A1, COL2A1, COL4A1, COL5A2, COL9A2, COL9A3, COPE, COPS3, CORO1A, CORO2A, CORO6, COTL1, COX7A1, COX7A2L, CPA3, CPE, CPED1, CPOX, CPVL, CR1, CR1L, CREB3L2, CREG1, CRELD2, CRIM1, CRIP1, CRISP3, CRLF3, CS, CSAD, CSF2RA, CSF2RB, CSF3R, CSK, CSNK1G2, CSRNP3, CSRP2, CST7, CSTA, CT45A1, CT45A8, CT45A9, CTNNB1, CTNND1, CTNS, CTPS1, CTSA, CTSD, CTSE, CTSF, CTSG, CTSK, CTSW, CTTNBP2NL, CX3CL1, CXCR1, CXCR2, CXCR4, CYB5R4, CYBA, CYC1, CYFIP2, CYP4F2, CYP4F3, CYP4X1, CYRIB, CYSTM1, CYTH3, DAAM2, DAZAP2, DBF4, DBI, DCAF11, DCAF12, DCK, DCLK2, DCLRE1A, DCLRE1B, DCPS, DCSTAMP, DDAH1, DDIAS, DDR2, DEF6, DEFA4, DEFB106A, DEFB113, DEFB136, DENND2D, DEPDC1, DEPDC1B, DGKA, DHCR7, DHFR, DHRS3, DIAPH3, DIO2, DIP2C, DIPK1C, DIXDC1, DLGAP5, DLX6, DMC1, DMP1, DMTN, DNAJB1, DNAJB4, DNAJC4, DNAJC9, DNASE1L3, DNM2, DNM3, DOCK1, DOCK11, DOCK2, DOCK4, DOCK6, DOCK8, DOCK9, DOK1, DOK3, DOT1L, DPM2, DPT, DPY19L4, DPYSL2, DPYSL3, DRC3, DSG2, DST, DSTN, DTL, DTWD1, DTYMK, DUS4L, DYNC1LI2, DYNC2LI1, DYNLT5, DYRK3, DYSF, DZIP1, E2F1, E2F2, E2F3, E2F4, E2F7, EAF1, EAF2, EBF1, EBF2, ECM2, ECSCR, ECT2, EDEM1, EEA1, EFHD1, EFNA1, EFNA5, EFNB2, EFTUD2, EHD2, EHD4, EIF2AK1, EIF4G1, ELANE, ELAPOR2, ELK3, ELOB, EMB, ENAH, ENOX1, ENPEP, ENPP1, ENPP5, ENTPD3, ENTPD7, EPB41, EPB41L1, EPB42, EPDR1, EPHA3, EPHA4, EPHX1, EPHX2, EPOR, EPX, ERMAP, ERP27, ERP29, ESAM, ESCO2, ESM1, ETHE1, ETS2, ETV3, ETV6, EVA1C, EVC2, EXO1, EXOC6B, EZH2, F8A2, F8A3, F9, FABP2, FABP3, FABP4, FABP5, FADS3, FAM107B, FAM110A, FAM117A, FAM135A, FAM171A1, FAM171B, FAM78A, FANCA, FANCB, FANCD2, FANCI, FAR2, FARP1, FAT1, FAT4, FAXDC2, FBLN2, FBXL2, FBXO16, FBXO5, FBXO7, FBXO9, FBXW5, FCAR, FCER1G, FCGR1A, FCGR3A, FCGR3B, FCMR, FCN1, FECH, FEN1, FERMT2, FERMT3, FGD3, FGF12, FGF2, FGFBP2, FGFR1, FGR, FHDC1, FHIP1B, FHL1, FHL3, FHL5, FIGNL1, FILIP1, FILIP1L, FKBP7, FKBP9, FLACC1, FLNB, FLOT2, FLRT2, FLT1, FMO2, FN1, FOSL2, FOXC2, FOXM1, FOXRED1, FPR1, FPR2, FRAT2, FRZB, FST, FURIN, FUT4, FYB1, FZD3, FZD4, G6PD, GAB3, GABRA5, GALNT15, GAPDH, GAPT, GARNL3, GAS2L3, GASK1B, GATA1, GBA1, GBP1, GCLC, GCLM, GCNT1, GCNT2, GCSAM, GEN1, GFUS, GGA2, GGH, GGT5, GHR, GINS1, GINS4, GIPC2, GJA1, GJA5, GJC1, GLCCI1, GLE1, GLIPR2, GLRX5, GLT1D1, GMIP, GMNN, GNAI1, GNG11, GNG12, GNG5, GOLGA8B, GPAA1, GPAT3, GPC4, GPHN, GPI, GPIHBP1, GPLD1, GPR132, GPR141, GPR160, GPR174, GPR18, GPSM2, GPX3, GRAMD1B, GRAP2, GRINA, GRK2, GRK6, GRN, GRPR, GSN, GSPT1, GSR, GSTA4, GSTCD, GSTK1, GSTP1, GTF3C5, GTSF1, GUCD1, GUCY1A1, GUK1, GULP1, GYG1, GYPA, GYPC, GZMK, H1-0, H1-2, H1-3, H1-4, H1-5, H2AC11, H2AC12, H2AC13, H2AC14, H2AC15, H2AC21, H2AC4, H2AC6, H2AC8, H2AX, H2AZ1, H2BC11, H2BC12, H2BC13, H2BC14, H2BC17, H2BC18, H2BC21, H2BC26, H2BC3, H2BC5, H2BC9, H3C1, H3C10, H3C11, H3C13, H3C15, H3C2, H3C3, H3C7, H3C8, H4C1, H4C11, H4C13, H4C3, H4C5, H4C8, H4C9, HACD3, HAGH, HAL, HAUS6, HBD, HBG2, HBM, HBZ, HCK, HCRTR2, HCST, HDGF, HDHD3, HEG1, HEMGN, HEPACAM2, HEY1, HEYL, HHIP, HIGD2A, HJURP, HK1, HK3, HLA-DPB1, HMBS, HMGA1, HMGB2, HMGCLL1, HMGN2, HMMR, HOMER2, HOXA7, HOXB3, HOXB7, HOXC10, HOXD1, HP, HPSE, HRH2, HRH4, HSH2D, HSPA12B, HSPA2, HSPG2, HSPH1, HTR2A, HTRA1, HTRA2, HYAL3, IBSP, ICA1L, ICAM3, IDH2, IFI27, IFI44L, IFIT1B, IFT46, IFT54, IGFBP3, IGLL1, IGSF11, IGSF6, IKZF1, IKZF3, IL16, IL17RA, IL18RAP, IL2RB, IL2RG, IL33, IL4R, IL5RA, IL6R, IL6ST, IMPA2, INHBB, INPP5D, INSC, INTU, IP6K3, IPCEF1, IQCK, IQGAP2, IRF8, IRS2, IRX3, ISYNA1, ITGA10, ITGA3, ITGA4, ITGA5, ITGA6, ITGAL, ITGAM, ITGAV, ITGB2, ITGB7, ITGBL1, ITIH5, JAG1, JAML, JAZF1, JCAD, JPT1, KALRN, KANK1, KAT2B, KBTBD11, KCNA3, KCNAB1, KCNAB2, KCNB1, KCNE3, KCNE4, KCNK3, KCNMA1, KCNT2, KCTD12, KDM1B, KDR, KEL, KIAA0930, KIAA1217, KIAA1671, KIF11, KIF15, KIF18A, KIF18B, KIF1C, KIF20A, KIF20B, KIF22, KIF23, KIF2C, KIF4A, KIFC1, KIRREL1, KITLG, KLF1, KLF11, KLF12, KLF5, KLK4, KMT5A, KMT5C, KNL1, KPNA2, KREMEN1, KRT23, KRT33A, KRTAP19-1, KTN1, LAIR1, LAIR2, LAMA4, LAMA5, LAMB1, LAMB2, LAMC1, LAMTOR1, LAPTM4A, LAPTM5, LARP4B, LARP6, LAT, LAT2, LAX1, LBP, LBR, LCK, LCP1, LCP2, LGALS1, LGALS12, LGALS9, LIFR, LIG1, LILRA4, LILRA5, LILRA6, LILRB1, LILRB2, LIMA1, LIN7A, LIN9, LIPA, LMNB1, LNX1, LNX2, LOX, LPAR1, LPAR3, LPAR6, LPCAT2, LPGAT1, LPL, LPXN, LRCH1, LRG1, LRIF1, LRIG3, LRP1, LRP10, LRP5, LRP6, LRRC15, LRRC3, LRRC49, LRRC8D, LRRN1, LSM14B, LST1, LTBP1, LTBP2, LTF, LYL1, LYNX1, LYPLA2, MACROH2A1, MAD2L1, MAD2L1BP, MAD2L2, MALL, MAMDC2, MANBA, MAOA, MAP1B, MAP2, MAP2K2, MAP2K3, MAP4, MAP4K1, MAP7D3, MAPK14, MAPK1IP1L, MAPKAPK3, MARCHF1, MARCHF3, MARCHF8, MARF1, MARK2, MAS1, MATN2, MBNL3, MBOAT2, MBOAT7, MBP, MCEMP1, MCF2L, MCM2, MCM3, MCM4, MCM5, MCM6, MCM7, MCM8, MCOLN1, MCTP2, MCU, MDH2, MECOM, MED12L, MED24, MEF2A, MEF2C, MEFV, MEGF10, MEGF9, MEI1, MELK, MEOX2, MEPE, MET, METAP2, MFAP2, MFGE8, MFSD2B, MGAT2, MGLL, MGME1, MGST2, MICAL2, MID1IP1, MID2, MIF4GD, MIMS2, MINAR1, MINPP1, MIPOL1, MKI67, MKNK2, MKRN1, MKX, MLC1, MLLT6, MLX, MMP8, MMRN2, MNAT1, MND1, MNDA, MOB1B, MOCS1, MOSPD1, MPC2, MPDU1, MPDZ, MPEG1, MPO, MPP1, MPRIP, MPZL2, MRAP, MRC1, MRGPRD, MROH1, MRPL22, MRPL23, MRPL34, MRPS11, MRTFA, MS4A1, MS4A3, MSRA, MSRB1, MT-ND2, MT1A, MT1G, MT2A, MTM1, MTMR1, MTUS1, MTX1, MUSTN1, MXI1, MXRA7, MYB, MYBL2, MYCT1, MYD88, MYEF2, MYH11, MYH4, MYL9, MYO10, MYO19, MYO1B, MYO1D, MYO1E, MYO1F, MYO1G, MYO5C, MYO6, MYO9A, MYOF, MYOM1, MYRIP, MYSM1, MZB1, NAA50, NACC1, NAGK, NAP1L4, NAPA, NARF, NAT1, NAV1, NBEAL2, NCALD, NCAPD2, NCAPG, NCAPG2, NCAPH, NCEH1, NCF1, NCF2, NCF4, NCKAP1, NCKAP1L, NCLN, NCOA4, NDC80, NDE1, NDOR1, NDRG4, NECTIN3, NEIL3, NEK2, NELL2, NEMP1, NEO1, NES, NET1, NF1, NFAM1, NFE2, NFE2L1, NGEF, NHERF1, NHERF2, NHSL1, NINJ2, NKG7, NLRC4, NME4, NME6, NMNAT2, NMUR2, NNMT, NOP16, NOS3, NPIPA8, NPL, NPNT, NPR1, NPR2, NR1D2, NR5A2, NRM, NRN1, NRP1, NRP2, NSD2, NSUN5, NT5C3B, NTN4, NTRK2, NUAK1, NUCB2, NUDT19, NUDT7, NUF2, NUP210, NUP43, NUP50, NUP88, NUSAP1, OAZ1, ODF2L, OLFM4, OMD, OR11H1, OR11H2, OR2G3, OR4F5, OR4Q3, OR51E1, OR56A5, OR5V1, OR6C3, ORAI1, ORC1, ORM1, ORMDL2, OSBP2, OSBPL10, OSCAR, OSMR, OTUD7B, OTULINL, OVOL2, P2RX1, P2RY13, P2RY2, P2RY8, P4HA2, P4HB, PABPC1, PADI2, PADI4, PAG1, PAICS, PAK1, PALM2AKAP2, PAM, PAMR1, PAQR9, PARD3, PARM1, PARPBP, PARVG, PATZ1, PCBD2, PCDH1, PCDH18, PCDH19, PCDH7, PCDHB14, PCDHB15, PCDHB16, PCDHB8, PCDHB9, PCGF5, PCNA, PDE10A, PDE1C, PDE2A, PDE3A, PDE4DIP, PDE5A, PDE8A, PDE8B, PDE9A, PDGFA, PDGFB, PDGFD, PDLIM3, PDLIM5, PDP2, PDZD2, PDZD8, PDZRN4, PER3, PEX16, PEX5, PF4, PF4V1, PFDN6, PFKFB2, PFN1, PFN2, PGAP1, PGD, PGF, PGLYRP1, PGM5, PGP, PGR, PHC3, PHEX, PHKA2, PHKG2, PI4K2A, PIAS1, PIBF1, PIK3R1, PIK3R3, PIK3R5, PILRA, PILRB, PIM1, PIM2, PIP4K2A, PIP4P2, PIP5K1B, PITHD1, PITPNB, PIWIL4, PKD2, PKIG, PKLR, PKM, PKP1, PKP2, PLA2G5, PLA2G7, PLA2R1, PLAC8, PLAGL2, PLB1, PLBD1, PLCB1, PLCXD3, PLEC, PLEK, PLEK2, PLEKHA5, PLEKHG1, PLK1, PLK2, PLOD2, PLP2, PLPP2, PLPP4, PLS3, PLVAP, PLXNA2, PLXNC1, PNMA1, PNP, POC1A, POLD2, POLE, POLH, POLQ, POMT2, PON3, PPARG, PPAT, PPDPF, PPFIA2, PPFIBP1, PPIC, PPIF, PPM1H, PPM1M, PPME1, PPP1CA, PPP1R18, PPP1R1A, PPP2CB, PPP2R3A, PPP6R1, PRC1, PRDM5, PRDX2, PRDX3, PRELID1, PRELID3A, PRELP, PREX2, PRG2, PRICKLE2, PRIM1, PRKAA2, PRKCB, PRKCD, PRKCH, PRKG1, PROS1, PROSER1, PRPF40B, PRPS1, PRPS2, PRR11, PRR13, PRR14, PRRC2A, PRRG1, PRRG4, PRRX1, PRSS35, PRSS57, PRTN3, PRXL2A, PSD3, PSMB3, PSMC3IP, PSMC4, PSMF1, PSRC1, PSTPIP1, PSTPIP2, PTAFR, PTCH1, PTGR1, PTH1R, PTK2B, PTK6, PTPDC1, PTPN21, PTPN22, PTPN3, PTPN6, PTPRB, PTPRC, PTPRK, PTPRM, PTPRZ1, PXDC1, PYCARD, PYGL, PYGM, PZP, R3HDM4, RAB27A, RAB32, RAB37, RAB3IP, RAB44, RAB6B, RAC2, RACGAP1, RAD23A, RAD51, RAD51AP1, RALGAPA1, RAP1GAP2, RAPGEF3, RAPGEF4, RAPGEF5, RAPH1, RARB, RARRES1, RASAL2, RASGRF2, RASGRP1, RASGRP4, RASL11A, RASSF2, RASSF5, RASSF8, RBBP4, RBBP8, RBL1, RBM14, RBM38, RBMS2, RBMS3, RBP4, RBPMS, RCAN1, RCAN2, RCBTB1, RCC2, RCN3, RCOR1, RECK, RECQL4, RERGL, RETN, RETSAT, RFC4, RFC5, RFESD, RFFL, RFLNB, RFWD3, RGS18, RGS22, RGS5, RHAG, RHCE, RHD, RHNO1, RHOB, RHOC, RHOF, RHOG, RHPN1, RIN2, RIN3, RIOK3, RIPOR2, RMI2, RMND5A, RNASE2, RNASE3, RNASE6, RNASEK, RNASET2, RND3, RNF123, RNF150, RNF180, RNF182, RNF24, RNFT1, ROBO1, ROBO4, ROPN1L, RPA1, RPA3, RPIA, RPN2, RPS6KA1, RRM1, RRM2, RTN3, RUFY3, RUMY1, RUMY2, RUMY3, RUNDC3B, RUNX1T1, RUSC2, S100A10, S100A11, S100A8, S100A9, S100P, S1PR4, SAMHD1, SAP130, SASH1, SASH3, SASS6, SBDS, SCARA3, SCIMP, SCN4A, SCNN1B, SDC2, SEC14L4, SEC22B, SEC24A, SELE, SELENBP1, SELL, SELPLG, SEMA3C, SEMA3D, SEMA3E, SEMA3G, SEMA4A, SEMA4D, SEMA5A, SEMA6B, SEMA6C, SEMA6D, SERPINA1, SERPINB1, SERPINB10, SERPINB8, SERPINE2, SERPINF1, SERPINH1, SERPINI1, SETBP1, SETD7, SF3B4, SFXN1, SGCB, SGMS2, SGO1, SGO2, SH3BGRL2, SH3BP4, SH3BP5, SH3D19, SH3PXD2A, SH3RF1, SHC4, SHCBP1, SHE, SHMT2, SHOX2, SHROOM4, SHTN1, SIAH2, SIGLEC10, SIGLEC15, SIPA1L2, SIRPB1, SIRPB2, SKA1, SKA3, SKP2, SLA, SLAIN1, SLAMF1, SLAMF6, SLAMF7, SLBP, SLC12A4, SLC14A1, SLC15A4, SLC16A14, SLC16A4, SLC19A1, SLC1A5, SLC22A15, SLC22A16, SLC22A4, SLC25A21, SLC25A27, SLC25A37, SLC25A38, SLC25A39, SLC26A8, SLC2A1, SLC2A5, SLC35A4, SLC35H1, SLC36A1, SLC36A2, SLC37A4, SLC38A1, SLC38A5, SLC39A14, SLC39A3, SLC40A1, SLC43A1, SLC43A3, SLC47A2, SLC48A1, SLC4A1, SLC5A4, SLC67A2, SLC6A6, SLC6A8, SLC71A2, SLC75A1, SLC7A2, SLC7A5, SLFN13, SLFN14, SLIT2, SLIT3, SLPI, SMAD1, SMAD5, SMAD6, SMAD9, SMARCA1, SMC4, SMOC1, SNAP29, SNAPC1, SNCA, SNCG, SNTB1, SNX20, SNX22, SNX7, SOCS2, SORBS1, SORL1, SOX6, SPARC, SPATA6, SPATS2L, SPDL1, SPI1, SPIC, SPINT2, SPN, SPNS3, SPP1, SPRED1, SPRED2, SPRR2B, SPRR2D, SPTAN1, SPTB, SPTBN1, SPTLC3, SQOR, SRGAP1, SRGN, SRL, SSPN, SSR4, SSX5, SSX7, ST3GAL2, ST6GAL2, ST6GALNAC2, ST6GALNAC3, ST6GALNAC4, STAM, STARD13, STARD9, STEAP1B, STEAP3, STEAP4, STIL, STK10, STK26, STMN1, STOM, STRADB, STX3, STXBP1, STXBP2, STYXL1, SUCNR1, SUGP2, SULF1, SULT1A2, SULT1B1, SULT1C4, SUN1, SUSD3, SUSD5, SV2B, SVEP1, SVIP, SYDE2, SYK, SYNGR1, SYNJ1, SYNM, SYNPO, SYNPO2, SYT11, TACC3, TACSTD2, TAF10, TAF12, TAF4, TAFA2, TAL1, TALDO1, TANC1, TANGO2, TARM1, TBC1D2, TBC1D22B, TBPL1, TBX15, TBX3, TBXAS1, TCAF1, TCEA3, TCEANC, TCF19, TCF4, TCL1A, TCN1, TCP11L2, TCTN1, TDG, TDRP, TEF, TEK, TENM3, TENT5C, TESC, TESK2, TESPA1, TET3, TFDP1, TFDP2, TFRC, TGFBR2, TGFBR3, TGIF2-RAB5IF, THEMIS2, THOC3, THRB, THSD7A, TIE1, TIMELESS, TIMP4, TK1, TKT, TLR1, TLR3, TLR6, TLR8, TM4SF18, TMC7, TMC8, TMCC2, TMEM100, TMEM131L, TMEM14B, TMEM150B, TMEM150C, TMEM154, TMEM17, TMEM171, TMEM183A, TMEM204, TMEM216, TMEM229B, TMEM255B, TMEM47, TMEM52B, TMEM67, TMEM71, TMEM97, TMPO, TMTC1, TNFAIP8, TNFSF13, TNFSF13B, TNFSF14, TNFSF8, TNMD, TOMM22, TOP2A, TPD52L1, TPM1, TPM2, TPRG1, TPX2, TRAK2, TRAPPC2, TRDN, TRH, TRHDE, TRIB2, TRIM10, TRIM14, TRIM2, TRIM21, TRIM41, TRIM44, TRIM56, TRIM58, TRIM59, TRIP10, TRIP13, TRPC1, TSHZ2, TSPAN12, TSPAN15, TSPAN17, TSPAN18, TSPAN6, TSPAN7, TSPAN9, TSPO, TSPO2, TSPYL2, TSTD1, TTC28, TTK, TTLL12, TTPAL, TTR, TUBA1B, TUBA1C, TUBA4A, TUBB, TUBB1, TUBB4B, TUBG1, TUSC3, TXNDC11, TXNDC5, TXNL4A, TXNL4B, TYMS, TYROBP, UBE2H, UBE2O, UBE2S, UBE2T, UBL7, UBTD2, UBXN2A, UCP2, UGCG, UGGT2, UHRF1, UNC13B, UNC13D, UNC93B1, UROD, UROS, USP17L15, USP17L19, USP17L21, USP17L23, USP32, USP53, UTP18, UTRN, VAC14, VAMP8, VBP1, VCF1, VNN2, VRK2, VSIG1, VSTM1, VSTM4, VWF, WAS, WBP2, WDR19, WDR76, WEE1, WFS1, WIPI1, WLS, WNK1, WRAP73, WWC2, XBP1, XK, XPO6, XPO7, XRCC2, YAP1, YEATS4, YES1, YIF1B, YOD1, YPEL4, YWHAH, ZAP70, ZBP1, ZBTB10, ZBTB20, ZBTB7A, ZBTB7B, ZBTB8A, ZC2HC1A, ZC3H6, ZCCHC24, ZDHHC13, ZDHHC18, ZDHHC3, ZEB1, ZER1, ZFP37, ZFPM2, ZFYVE9, ZGRF1, ZIK1, ZKSCAN7, ZNF185, ZNF25, ZNF366, ZNF384, ZNF385A, ZNF385B, ZNF423, ZNF449, ZNF462, ZNF484, ZNF501, ZNF516, ZNF521, ZNF532, ZNF608, ZNF638, ZNF662, ZNF667, ZNF672, ZNF780A, ZNHIT6, ZNRD2, ZSWIM1, ZYX
Column: 41598_2025_96726_MOESM2_ESM.xlsx-Supplementary_Table_S8-Unnamed_4

Genes (328): AADAT, ABCA1, ACADL, ADAM12, ADAM9, ADCK5, AGRN, AGXT, AKR1E2, ALKAL2, AMOTL1, ANKRD33B, APLN, AR, ARHGEF38, ARL4C, AS3MT, ASIC2, ASTL, ATP2B2, BHLHE22, C1QA, C1QB, C1QC, C5orf15, C7, CADPS, CALCA, CALY, CCDC85C, CCL18, CCL19, CCL3, CCL5, CCN4, CD163, CD177, CD8A, CDAN1, CDH4, CEBPD, CEP19, CEP97, CHD4, CHIT1, CHRDL1, CIART, CMTM8, CNTNAP2, COBL, COLEC11, CPS1, CREM, CRHBP, CRISP3, CRLF3, CRYGC, CRYGN, CTHRC1, CTSH, CXCL16, CXCR6, CYB561D1, CYP27A1, CYSRT1, DACT2, DEFB106A, DOK4, DPH5, DPPA3, DRAM2, DRC2, DZIP1L, EEF2KMT, EEFSEC, EFEMP1, ELMOD1, ELN, ENPEP, ERAP1, ESD, ESRP1, F11, F11R, FABP6, FABP7, FAM167A, FAM20A, FCGR2B, FDXR, FGF3, FHL2, FKBP4, FKBPL, FOLR2, FOLR3, FTSJ1, GALNT17, GALP, GATAD2A, GBP3, GCNT1, GLB1L, GLIPR1, GLIS3, GM2A, GNPTG, GOLGA8M, GP1BA, GP5, GPR15, GPR171, GPR63, GPR83, GRIA4, GRN, GRPEL2, GSTM2, GSTM3, H2BC3, H4C4, HAUS8, HDAC4, HHLA2, HIBADH, HLA-DMA, HLA-DPA1, HLA-DRA, HMCN1, HYOU1, IDH3A, IL12RB2, IL1RN, IL2RA, IL2RB, IL32, IRX5, ITGA2B, ITGB3, JAKMIP3, KAT8, KBTBD8, KCNJ5, KIF13A, KIF21B, KIF3A, KLHL25, KLRD1, KRTAP19-1, KRTAP25-1, KRTAP4-11, KSR1, LAPTM4A, LAPTM4B, LARGE2, LBP, LCE6A, LCN8, LCTL, LDLRAP1, LGI4, LGMN, LHFPL6, LNX2, LPAR5, LPXN, LRATD1, LRP5, LRRC10, LRRC75B, LRRTM4, LTBP4, LY6G6F, LY9, LYVE1, MACC1, MAF, MAFB, MAGEA6, MAML1, MAPKAP1, MARCHF1, MED19, MERTK, MESP2, METRNL, MFAP3L, MGAM, MICALL2, MMD, MORN3, MORN5, MOS, MPZ, MRPL40, MRPS11, MS4A4A, MS4A6A, MS4A7, MSR1, MTRF1, MUL1, MXD1, MYO9A, NAALADL2, NAV3, NCAPD2, NDUFA10, NDUFV1, NOC2L, NPM2, NR1D2, OCIAD2, OR2D3, OR2J3, OR4F6, OR5K4, OR5V1, OVOL2, PADI2, PADI4, PCDH17, PCOLCE, PCSK2, PDE6A, PDLIM2, PDZD4, PEX16, PIEZO2, PIGN, PIM2, PLD3, PLEKHO1, PLEKHS1, PLIN4, PLTP, PLXDC1, PLXNA1, PPIL6, PRM2, PRPH2, PRRT1, PRSS41, PSAT1, PSG4, PTK6, PTP4A3, PTPRCAP, PUS7, RAB11FIP3, RAD21L1, RAG1, RASGRF2, RASSF4, RCAN1, RCN1, REM2, RHD, RNASE6, RPS4Y2, RXRA, SCGB1A1, SERINC5, SERPINB9, SFXN1, SH2B2, SHISAL1, SHTN1, SIX1, SLAMF6, SLC19A3, SLC23A3, SLC25A52, SLC37A2, SLCO2B1, SMAD9, SMIM17, SNTG1, SPX, SQLE, SRMS, SSX7, STK32C, SUFU, SYNE3, SYNM, TAGLN, TBC1D3, TC2N, TCN1, TFPI2, TFPT, TK2, TLR7, TMEM150B, TMEM175, TMEM176B, TMEM88, TPRG1, TPSAB1, TREML2, TRIO, TRPM2, TSPAN3, UBN1, UNKL, URGCP, USE1, VASH2, VEZT, VPS13C, VSIG4, WDTC1, XCL1, ZBTB32, ZC2HC1A, ZC3H6, ZFAND2A, ZMYM5, ZNF132, ZNF197, ZNF441, ZNF597, ZNF658, ZNF667, ZNF770, ZNF780A, ZSCAN12
Column: 41598_2025_96726_MOESM2_ESM.xlsx-Supplementary_Table_S10-Unnamed_4

Genes (33): AR, AS3MT, CALY, CCDC85C, CCL18, CCL5, CD177, CD8A, CHIT1, DEFB106A, ENPEP, GRN, IL2RB, KRTAP19-1, LBP, LGI4, LNX2, LPXN, MARCHF1, MRPS11, OR5V1, OVOL2, PEX16, PIM2, PTK6, RNASE6, SHTN1, SLAMF6, SSX7, SYNM, TMEM150B, ZC3H6, ZNF667
Column: 41598_2025_96726_MOESM2_ESM.xlsx-Supplementary_Table_S11-Unnamed_1

Paper: PMC11978847 (part 2 of 2)
